Paper: PMC6356751
Gene lists read by software from the paper's tables and supplementary files (Rummagene). Names were converted to human gene symbols, whatever the organism studied; row order is not kept.

Column: marinedrugs-17-00064.nxml--Gene
Caption: were designed using Primer 5 software and from Sangon Biotech Co., Ltd (Shanghai, China) (**Table 4**)  Real-Time PCR Primers and ConditionsSOD1SOD2CATGPx1GPx2Nrf2HO-1NQO1ZO-1Occludinβ-actin
Genes (6): CAT NQO1 HMOX1 TJP1 SOD2 SOD1
